Paper: PMC8059806 (part 45 of 52)
Gene lists read by software from the paper's tables and supplementary files (Rummagene). Names were converted to human gene symbols, whatever the organism studied; row order is not kept.

Column: pone.0249406.s001.xlsx-2883-Unnamed_2
Genes (2496): A1BG, AACS, AARS1, AATF, ABAT, ABCA13, ABCA4, ABCA6, ABCD3, ABHD10, ABHD14B, ABI2, ABI3, ABI3BP, ABR, ABRACL, ABT1, ACAD8, ACADM, ACE2, ACOT11, ACP3, ACSL1, ACSM1, ACSM2A, ACSS1, ACSS2, ACTB, ACTL6A, ACVR2A, ADA, ADAM19, ADAM23, ADAMTSL4, ADAT2, ADCY6, ADGRD1, ADGRG7, ADGRL3, ADH6, ADIPOQ, ADORA1, ADORA2B, ADPGK, ADPRM, ADSS2, AFDN, AFG1L, AFG3L2, AGER, AGK, AGXT2, AHCYL1, AHCYL2, AIFM3, AK2, AK4, AK9, AKAP10, AKAP6, AKIRIN1, AKIRIN2, ALDH1A2, ALDH1L1, ALDH1L2, ALDH3A2, ALDH7A1, ALDH9A1, ALKBH1, ALKBH6, ALPK1, ALPK2, ALPL, AMACR, AMIGO1, AMOTL1, AMT, ANAPC16, ANAPC4, ANGPTL1, ANGPTL2, ANGPTL4, ANGPTL7, ANK3, ANKMY2, ANKRD16, ANKRD17, ANKRD28, ANKRD40, ANKRD46, ANKRD49, ANKRD54, ANKRD6, ANKZF1, ANOS1, ANTXR2, ANXA11, AOAH, AOC3, AP1B1, AP1S1, AP2A1, AP2A2, AP3M2, AP3S2, AP5B1, APBA2, APLF, APLNR, APOLD1, APPBP2, APPL2, AQP1, AQP4, AQP5, ARCN1, ARFIP1, ARG1, ARHGAP18, ARHGAP25, ARHGAP30, ARHGAP36, ARHGEF2, ARHGEF25, ARHGEF3, ARHGEF4, ARHGEF5, ARL2, ARMC1, ARMC6, ARMC8, ARPC1A, ARPC5, ARPP19, ARRDC2, ARRDC4, ARSB, ART1, ASAP1, ASB15, ASB16, ASB5, ASB8, ASCC2, ASF1B, ASH1L, ASNS, ASPH, ASPM, ATAD2, ATAT1, ATF3, ATG13, ATG14, ATG2B, ATG4D, ATL3, ATP1A2, ATP1B4, ATP2A3, ATP2B3, ATP6AP1, ATP6V0A1, ATP6V0A2, ATP6V0A4, ATP6V0E2, ATP6V1A, ATP6V1D, ATP6V1E1, ATP6V1F, ATP6V1G2, ATP9B, ATXN7L3, ATXN7L3B, AURKB, AVPI1, B3GALT4, B3GNT2, B3GNT3, B4GALNT1, B4GALNT3, B4GALT1, B4GALT3, B4GALT5, BAALC, BABAM1, BACH2, BAG1, BATF2, BATF3, BAZ1B, BAZ2A, BBOF1, BBS9, BCAP31, BCAS4, BCAT2, BCKDHB, BCL2L1, BCL2L2, BCO2, BEST1, BET1, BET1L, BEX2, BHMT, BIRC3, BLCAP, BLOC1S6, BLVRA, BLVRB, BMP2, BMP7, BNIPL, BOD1L1, BOK, BOLA1, BORCS7, BORCS8, BPIFC, BRAF, BRCC3, BRF1, BRMS1, BRMS1L, BSDC1, BSG, BTC, BTK, C1QC, C1QTNF3, C1QTNF6, C1R, C2CD2L, C2CD5, C3AR1, C5AR2, C9, CA14, CA3, CA7, CA8, CABLES1, CABYR, CACNB3, CALB2, CALCR, CALCRL, CALHM2, CALHM4, CAMK1, CAMK2N1, CAMKK1, CAMKV, CAMTA1, CAP1, CAPN11, CAPN2, CAPN3, CAPN5, CAPRIN1, CARD11, CARD6, CARF, CARM1, CASP3, CASP7, CASR, CAST, CASTOR1, CAV3, CAVIN4, CBLN2, CBR4, CBS, CBX6, CC2D1B, CCAR2, CCDC117, CCDC12, CCDC120, CCDC126, CCDC127, CCDC24, CCDC43, CCDC62, CCDC69, CCDC85C, CCDC86, CCDC88C, CCDC92, CCDC97, CCKAR, CCKBR, CCL14, CCL22, CCL24, CCL4, CCN2, CCNB1IP1, CCNC, CCND3, CCNDBP1, CCNE2, CCNG2, CCNI2, CCNQ, CCNT2, CCR9, CCS, CCSER1, CD1A, CD2, CD300LB, CD300LG, CD302, CD40LG, CD46, CD5, CD53, CD58, CD69, CD7, CD86, CD9, CD99, CDC123, CDC23, CDC42BPB, CDC42BPG, CDC42SE1, CDC42SE2, CDCA7L, CDCA8, CDH17, CDIPT, CDK16, CDK18, CDK2AP2, CDK5RAP1, CDK9, CDKAL1, CDKL2, CDKN2AIP, CDNF, CDO1, CDR2, CDS2, CDV3, CDYL, CEACAM1, CELF2, CEMIP2, CENPC, CENPI, CENPM, CENPV, CEP19, CEP20, CEP250, CEP70, CERCAM, CERS2, CERS5, CES2, CES4A, CFAP61, CFL1, CFTR, CGGBP1, CGREF1, CHD1, CHD2, CHD4, CHKB, CHMP1A, CHMP7, CHP2, CHRAC1, CHRM4, CHST1, CHST10, CHST2, CHST4, CHSY1, CHURC1, CIDEA, CIDEC, CILK1, CISD2, CISH, CIT, CITED2, CKAP2L, CLCN1, CLCN2, CLDN16, CLDN19, CLDN4, CLDN8, CLEC1A, CLHC1, CLIC2, CLIC3, CLINT1, CLIP1, CLUL1, CMC1, CMTM7, CNBP, CNDP1, CNEP1R1, CNGA3, CNKSR3, CNMD, CNNM2, CNNM4, CNOT7, CNOT9, CNTN1, COBL, COCH, COG3, COL11A1, COL15A1, COL23A1, COL26A1, COL27A1, COL2A1, COL5A3, COL6A1, COL8A1, COLEC12, COMMD3, COMMD8, COPE, COPS4, COPZ1, COQ10A, COQ2, CORO1C, CORO2A, CORO7, COX14, COX19, COX6A1, COXFA4, COXFA4L2, CPEB4, CPNE2, CPNE3, CPOX, CPPED1, CPQ, CPS1, CPSF6, CPTP, CPXM2, CRADD, CRBN, CREB1, CREB3, CREBZF, CREG1, CRELD1, CRHR2, CRIPT, CRISPLD1, CROT, CSE1L, CSF1R, CSGALNACT2, CSMD3, CSNK1D, CSNK1G3, CSNK2B, CSPG4, CST7, CSTF1, CSTF2, CTBP2, CTCF, CTNNBIP1, CTNND1, CTNND2, CTNS, CTPS1, CTSB, CTSC, CTXN3, CUEDC1, CUL3, CUX2, CX3CR1, CXCL13, CXCL14, CXCL17, CXCR2, CXCR6, CYB561, CYB5R1, CYB5R5, CYP19A1, CYP2R1, CYP2U1, CYP4F2, CYP4F3, CYP4V2, CYP51A1, CYREN, CYSLTR2, CYTH4, CYTIP, DAGLB, DAP, DAP3, DAPK3, DAPP1, DBNDD1, DBNL, DBT, DCDC2B, DCLK1, DCP1A, DCPS, DCSTAMP, DCXR, DDAH1, DDB2, DDIT4L, DDN, DDX11, DDX19A, DDX28, DDX31, DDX3Y, DDX56, DDX6, DECR1, DEK, DENND2A, DENND4B, DENND5A, DEPDC5, DET1, DGKE, DHCR24, DHFR, DHRS12, DHRS7B, DHTKD1, DHX40, DIP2B, DIRAS2, DIS3L2, DIXDC1, DLD, DLGAP3, DLL4, DLX1, DLX3, DMP1, DMRTA2, DMTF1, DNAH17, DNAJB6, DNAJC11, DNAJC14, DNAJC18, DNAJC22, DNAJC27, DNAJC6, DNALI1, DNASE1L2, DNM2, DNMBP, DOCK1, DOCK11, DOCK5, DOCK8, DOK1, DOK2, DOK4, DOLPP1, DPH1, DPH3, DPH6, DPT, DPY19L1, DPYSL3, DPYSL4, DPYSL5, DRC4, DRD1, DRGX, DSC1, DSC3, DSE, DSG1, DSTYK, DTD1, DTNA, DUS1L, DUS2, DUS4L, DUSP18, DUSP26, DUSP3, DUT, DYNLL2, DZIP1, E2F4, EAPP, EBP, ECE2, ECHDC1, ECSCR, EDN1, EDN2, EDNRA, EEF2, EFHD2, EFNA4, EFNB1, EFTUD2, EGFR, EGLN3, EHBP1L1, EHD4, EHHADH, EIF1, EIF2AK1, EIF2B2, EIF4A1, EIF4E, EIF4EBP1, EIF4EBP2, EIF5, ELAC2, ELAPOR2, ELAVL1, ELAVL4, ELF1, ELK1, ELMO2, ELMOD2, ELOA, ELOVL5, ELP3, EMILIN1, EML2, EML4, ENC1, ENDOD1, ENO2, ENPP4, ENSA, ENTPD1, EOGT, EPHB2, EPHB3, EPHX1, EPM2A, ERAP2, ERBB3, ERCC6L2, EREG, ERG, ERLIN1, ERLIN2, ERRFI1, ESAM, ESCO1, ESM1, ESRP1, ESS2, ETS2, ETV1, EVI2B, EXOC5, EXTL3, EZH2, F11R, F13A1, F2R, F2RL2, F2RL3, F9, FAABTP, FAAH, FABP5, FABP9, FAHD1, FAIM, FAM117B, FAM120B, FAM120C, FAM124B, FAM135B, FAM13A, FAM161B, FAM162B, FAM167A, FAM168B, FAM184B, FAM228B, FAM53C, FANCE, FARSB, FAS, FBH1, FBN1, FBXL12, FBXL2, FBXL20, FBXL3, FBXO10, FBXO2, FBXO3, FBXO36, FBXO38, FBXO47, FBXW4, FBXW5, FCGR3A, FCHO2, FCRL1, FDXR, FECH, FEM1A, FEN1, FERMT2, FGB, FGF2, FGFR2, FHIP2A, FILIP1, FITM2, FKBP14, FLCN, FMOD, FN3K, FNDC1, FNTB, FOLH1, FOSL2, FOXI1, FOXS1, FPGT, FRMD4A, FRMD6, FRMD8, FRYL, FRZB, FSHB, FSTL1, FSTL3, FTO, FTSJ1, FUT1, FXN, FXYD5, G0S2, G6PC1, G6PC3, GAB3, GABARAPL1, GABPB2, GABRA5, GABRB3, GADD45A, GADD45G, GAL3ST3, GALE, GALNT11, GALNT16, GALNT3, GALNT6, GAP43, GARNL3, GAS2, GASK1B, GATA2, GATAD2A, GATB, GATC, GBP4, GCK, GDAP1, GEM, GFAP, GFER, GFOD2, GFRA1, GGA3, GGCX, GGH, GGT6, GGT7, GHITM, GIMAP4, GIMAP5, GINS1, GINS3, GINS4, GJA5, GJB2, GJB3, GK5, GLI1, GLO1, GLRA1, GLRX3, GLT8D1, GMFB, GNA15, GNAI1, GNAT1, GNAT2, GNB5, GNG4, GNG7, GNPDA1, GNPTAB, GNRHR, GNS, GOLM2, GOLPH3L, GOLT1A, GOLT1B, GORASP2, GOSR2, GOT1, GPAM, GPATCH2, GPBP1, GPD1L, GPD2, GPI, GPM6B, GPN3, GPR162, GPR17, GPR61, GPR62, GPR68, GPX3, GRAMD2B, GRAP, GRHL1, GRIA2, GRPEL1, GRPEL2, GSAP, GSDME, GSG1L, GSKIP, GSPT1, GSTM1, GTF2F2, GTF2H1, GTF2H3, GTPBP1, GTPBP2, GTPBP4, GUCA2B, GUCY2C, GUCY2D, GUCY2F, GYPC, H1-0, H1-3, HABP2, HABP4, HACD3, HACD4, HADH, HAGH, HAL, HAND1, HAPLN1, HARS1, HASPIN, HBB, HCFC1R1, HCLS1, HDAC1, HDAC3, HDGFL1, HDHD3, HEATR3, HEATR5B, HEATR6, HECW2, HEG1, HEMK1, HEMK2, HEPACAM, HEPHL1, HES1, HES2, HES6, HEYL, HGS, HHEX, HHIP, HIBADH, HIRIP3, HLCS, HMG20A, HMGA1, HMGCR, HMGN2, HMGN4, HNRNPA3, HNRNPDL, HNRNPL, HOMER2, HOOK2, HOXA10, HOXB2, HPCAL4, HPRT1, HPS1, HPS3, HS3ST5, HSD17B12, HSD17B13, HSD17B3, HSD17B8, HSDL1, HSP90B1, HSPA4, HSPB8, HSPBAP1, HSPBP1, HTATIP2, HTR5A, IBA57, ICE2, ID3, IFT140, IFT54, IGF2, IGF2BP3, IGFBP2, IGFBP4, IKBKB, IL12RB1, IL12RB2, IL17D, IL20RB, IL21R, IL2RA, IL33, IL37, IL4R, IL6R, ILDR1, ILDR2, ILF2, IMMP1L, IMPA1, IMPA2, INA, INKA2, INPPL1, INSIG1, INTS3, INTS4, INTS7, INTS9, IPMK, IPO11, IPO9, IQGAP1, IRAG1, IRAK1, IRAK2, IRAK3, IREB2, IRF1, IRF8, ISM1, IST1, ISX, ITFG2, ITGA3, ITGA5, ITGB5, ITGB8, ITM2C, ITPRIP, IVD, IZUMO3, JAGN1, JAM3, JDP2, JMJD7, JOSD1, JTB, KATNIP, KBTBD2, KCNAB1, KCNAB3, KCNC4, KCNE4, KCNH3, KCNJ10, KCNJ2, KCNMB1, KCNMB4, KCNN4, KCTD10, KCTD11, KCTD15, KCTD17, KCTD18, KCTD2, KCTD20, KCTD7, KCTD9, KDM1B, KDM2A, KDM3B, KDM6A, KDR, KEAP1, KIAA0319, KIAA0319L, KIAA0408, KIAA0753, KIF18A, KIF18B, KIF3B, KIF3C, KLC4, KLF11, KLF12, KLF15, KLF5, KLHDC1, KLHL18, KLHL2, KLHL20, KLHL21, KLHL24, KLHL29, KLHL31, KLHL33, KLK10, KLK6, KLK7, KNG1, KPNA1, KRCC1, KREMEN2, KRI1, KRT26, KRT32, KRT34, KRT75, KRT79, KRT81, KRT82, KRT83, KRT85, KRT86, KRTAP12-2, KYAT1, L1CAM, L3MBTL3, LACC1, LAD1, LAMC1, LANCL1, LAPTM4A, LAPTM4B, LAPTM5, LARGE1, LARS2, LASP1, LAT, LAT2, LBH, LDAF1, LDHD, LEF1, LENEP, LENG8, LEP, LETM1, LHCGR, LHFPL2, LHFPL4, LHPP, LHX3, LHX9, LIMS2, LIN52, LITAF, LIX1, LIX1L, LMAN2L, LMBR1, LMF1, LMNTD2, LMO7, LNP1, LNX1, LONP1, LOXL4, LPAR5, LPCAT3, LPIN3, LPL, LRATD1, LRATD2, LRCH4, LRP10, LRP12, LRRC10, LRRC20, LRRC45, LRRC47, LRRC51, LRRC57, LRRC58, LRRC8D, LRRTM3, LRSAM1, LSM3, LSS, LTBR, LY6D, LY6E, LY6G6C, LYG2, LYN, LYPD1, LYPLAL1, LYRM2, LYSET, LYSMD1, LYZL6, LZTS3, MAB21L1, MACROH2A1, MAD2L2, MAGEB16, MAGED1, MAGT1, MAK16, MALL, MAN2A2, MANBA, MAP1LC3B, MAP2K4, MAP3K1, MAP3K11, MAP3K12, MAP3K13, MAP4K5, MAPDA, MAPK13, MAPK14, MAPK8, MAPK8IP1, MAPK8IP3, MAPKAPK3, MARCHF8, MARK1, MASP1, MAT1A, MBD1, MBD5, MBL2, MC1R, MC2R, MCC, MCFD2, MCHR1, MCL1, MCM3, MCM5, MED13L, MED14, MED17, MED18, MED19, MED20, MED4, MED9, MEF2A, MEF2D, MEGF10, MEI1, MEIS1, MEOX2, MEST, METTL14, METTL21A, MFAP1, MFAP3, MFN2, MFNG, MFSD2A, MFSD6L, MGRN1, MGST2, MIA3, MICAL1, MICALL1, MICOS13, MICU1, MID1, MIEF1, MIER1, MIER2, MIGA2, MINAR1, MINAR2, MINK1, MKNK1, MLYCD, MMACHC, MMD2, MMP1, MMP16, MMP27, MMS19, MOB3A, MOB3B, MOB3C, MOB4, MON1B, MOSPD1, MPST, MPZ, MPZL3, MRAS, MRGPRF, MRM1, MRM2, MRPL10, MRPL14, MRPL3, MRPL49, MRPL51, MRPL53, MRPL54, MRPS14, MRPS27, MRTO4, MS4A14, MS4A7, MS4A8, MSH3, MSMO1, MSTN, MSX1, MTA2, MTCH1, MTDH, MTERF2, MTF1, MTFR1L, MTG1, MTHFD1, MTHFSD, MTMR3, MTMR7, MTMR9, MTPN, MTTP, MUC15, MUS81, MUSTN1, MVK, MX2, MXD1, MXD3, MXRA8, MYADML2, MYC, MYD88, MYF6, MYH10, MYL1, MYL12B, MYL9, MYLIP, MYO18A, MYO1C, MYO1D, MYOC, MYOG, MYOM1, N4BP2L1, NAA15, NAB1, NAGA, NAGPA, NAIF1, NANP, NAPB, NAPG, NARF, NARS1, NAT10, NAT14, NAV1, NBEAL1, NCALD, NCAN, NCBP1, NCBP2, NCDN, NCF2, NCKAP1L, NCOA1, NCOA4, NCOA7, NDE1, NDEL1, NDFIP1, NDOR1, NDP, NDRG1, NDRG3, NDRG4, NDST3, NDUFAF6, NDUFB5, NECAB3, NEDD9, NEFL, NEIL1, NEIL2, NEK9, NFE2L1, NFIC, NFKBIL1, NFS1, NGFR, NHERF2, NHERF4, NHLRC2, NHLRC3, NID2, NIFK, NIN, NIPAL2, NIPSNAP1, NIPSNAP2, NIPSNAP3A, NIT2, NKAPL, NKIRAS1, NKPD1, NKX2-2, NLGN2, NLRC5, NLRP3, NMB, NME8, NMT1, NMT2, NNAT, NOC3L, NOCT, NOD1, NOD2, NOL4, NOL6, NOXA1, NPC1, NPEPPS, NPLOC4, NPSR1, NPTX1, NR0B1, NR1H2, NR1H4, NR2C1, NR2C2AP, NR2E1, NR4A1, NR5A2, NRAS, NRBP2, NRGN, NRIP3, NRM, NRN1, NRSN2, NSDHL, NSG2, NSUN2, NTN4, NTN5, NUCKS1, NUDT12, NUDT13, NUDT16L1, NUDT17, NUDT3, NUDT4, NUDT5, NUDT7, NUDT9, NUMBL, NUP153, NUP43, NUP58, NXF1, NXNL2, NXPE4, NXPH2, OASL, OAZ2, OCA2, OCIAD2, OCLN, OCRL, OGDH, OGFOD2, OLA1, OLFML1, OPALIN, ORC3, ORMDL1, ORMDL2, OSBP2, OSBPL7, OSTN, OTC, OTUB2, OTUD4, OVCA2, OVOL1, OVOL2, OXA1L, OXCT1, OXLD1, OXT, P2RY10, P2RY12, P4HA1, PACSIN1, PACSIN2, PADI1, PAFAH1B2, PAFAH2, PAG1, PAIP1, PAK1IP1, PALM2AKAP2, PANK4, PANX2, PAOX, PAQR3, PAQR4, PAQR8, PARL, PARP11, PARP12, PARP4, PAXBP1, PAXIP1, PBX3, PBX4, PC, PCBD1, PCCA, PCCB, PCDH12, PCDHGC3, PCGF2, PCIF1, PCK1, PCLAF, PCNA, PCNP, PCSK2, PCTP, PDCD1, PDCL, PDE12, PDE2A, PDE4B, PDE4C, PDE4DIP, PDE6C, PDGFB, PDGFRA, PDK1, PDRG1, PDSS2, PDXP, PDYN, PDZD9, PDZK1IP1, PEAR1, PECAM1, PEG10, PELI1, PERP, PEX11G, PEX13, PEX26, PEX5, PEX7, PFKFB2, PFKFB4, PGA5, PGAM5, PGAP3, PGF, PGK1, PGM2, PGPEP1, PGS1, PHACTR1, PHC2, PHF11, PHF20, PHF20L1, PHF3, PHKG1, PHLDA1, PHLDB2, PHOSPHO1, PHTF2, PHYHIPL, PI15, PI4K2A, PI4KB, PID1, PIEZO1, PIGM, PIGU, PIGX, PIK3CD, PIK3CG, PIK3IP1, PIK3R2, PIK3R5, PILRA, PINK1, PIP4K2A, PIP4P1, PITPNA, PITPNB, PITX3, PKIA, PKIB, PKIG, PKLR, PLA2G2F, PLA2G4D, PLA2G5, PLAAT1, PLAT, PLAU, PLBD2, PLCB2, PLCB3, PLEKHA1, PLEKHG3, PLEKHM1, PLIN3, PLOD2, PLOD3, PLP1, PLPBP, PLPP7, PLSCR3, PLSCR4, PLVAP, PM20D1, PMP22, PMPCA, PMVK, PNKD, PNMA1, PNMA8A, PNOC, PNP, PNPLA1, POC1B, POFUT3, POFUT4, POGK, POGZ, POLA2, POLD3, POLD4, POLDIP2, POLDIP3, POLE3, POLK, POLL, POLR1D, POLR3A, POLR3B, POLR3GL, POLR3K, POMGNT1, POMGNT2, PON3, POP4, POSTN, POU6F2, PPCDC, PPDPF, PPFIA4, PPID, PPIL1, PPIP5K1, PPM1A, PPM1N, PPP1R12C, PPP1R14C, PPP1R14D, PPP1R16B, PPP1R1B, PPP1R21, PPP2R5B, PPP4R3B, PPT1, PPT2, PPWD1, PRAF2, PRCP, PRDM1, PRDM8, PRDX2, PRELP, PREPL, PRKAA1, PRKACB, PRKAR2B, PRKCH, PRKCQ, PRKCSH, PRKN, PRM2, PRPF18, PRPF38A, PRPF4, PRPH2, PRR15, PRR15L, PRR19, PRR3, PRR5L, PRRG2, PRRT1, PRRX2, PRSS16, PRSS8, PRUNE2, PSD3, PSEN2, PSMA2, PSMD11, PSMD5, PSMD9, PSMG3, PSTPIP2, PTBP3, PTCD2, PTGDR, PTGS2, PTK2, PTPN18, PTPN5, PTPN7, PTPN9, PTPRC, PTPRF, PTPRK, PTPRM, PTPRN, PTTG1IP, PUM3, PUSL1, PXMP4, PYCR3, PYGO2, PYROXD2, QRICH1, R3HCC1L, RAB10, RAB11B, RAB11FIP2, RAB15, RAB17, RAB18, RAB22A, RAB26, RAB29, RAB2B, RAB30, RAB31, RAB37, RAB39B, RAB3A, RAB3GAP2, RAB6A, RAB6B, RAB7B, RAB8B, RABEP1, RABGEF1, RAD1, RAD18, RAD51, RAD51AP1, RAG2, RALB, RALGAPB, RAMAC, RANBP10, RANGAP1, RAP1A, RAP2A, RAP2B, RAPGEF2, RAPGEF4, RARG, RASEF, RASGRP1, RASGRP3, RASIP1, RASL11B, RASSF2, RASSF5, RAX2, RBBP4, RBBP5, RBFA, RBFOX3, RBM14, RBM18, RBM19, RBM23, RBM27, RBM28, RBM4, RBM43, RBM46, RBM7, RBPMS2, RCAN3, RCBTB2, RCC2, RCE1, RCOR3, RCSD1, RDH12, RDH13, RDH14, RDX, RECQL, REEP1, RERG, RETREG2, RFC5, RFWD3, RFX7, RFXANK, RGS14, RGS16, RGS19, RGS2, RGS5, RHBDD1, RHBDL2, RHBG, RHOD, RHOF, RHOT2, RHOU, RIC3, RICTOR, RILPL2, RIMKLB, RIMS2, RIN1, RIPK3, RIPK4, RIT1, RLIM, RMDN3, RMI2, RMND1, RNASEH2C, RND1, RNF114, RNF123, RNF138, RNF144B, RNF145, RNF168, RNF185, RNF207, RNF31, RNF4, RNF43, RNF44, RNPS1, ROBO4, ROR2, RP2, RPA1, RPAP1, RPAP3, RPL21, RPP14, RPRD1B, RPS19BP1, RPS26, RPS6KA5, RPS6KL1, RRAGB, RRAGD, RRAS2, RRP36, RRP7A, RSAD1, RSAD2, RSL1D1, RSPO1, RSRC2, RSU1, RTF1, RTL8C, RUBCNL, RUMY1, RUNDC3A, RUNDC3B, S100A11, S100A3, S100B, S1PR2, S1PR3, S1PR5, SAA4, SACK1D, SACM1L, SAE1, SALL2, SAP18, SARM1, SBNO2, SCAMP4, SCAMP5, SCARA5, SCARB1, SCARB2, SCCPDH, SCD5, SCFD2, SCLT1, SCN2A, SCN4B, SCN9A, SCRN1, SDC1, SDHAF2, SDR9C7, SDS, SDSL, SEC23B, SEC31B, SECTM1, SEH1L, SELENOI, SELENON, SELENOW, SELP, SELPLG, SEMA4D, SEMA5B, SEMA6A, SEMA6D, SENP2, SENP6, SENP7, SEPTIN11, SEPTIN6, SERPINA5, SERPINB2, SERPINE1, SERTAD4, SETD6, SETMAR, SEZ6, SEZ6L2, SF3A1, SF3B3, SFRP2, SFT2D2, SFTPC, SFXN2, SGCB, SGCE, SGK2, SGK3, SGMS2, SGPL1, SGPP1, SGSM3, SGTA, SH2B3, SH2D2A, SH2D3C, SH3BGR, SH3BP4, SHB, SHC1, SHE, SHF, SHMT1, SHPK, SHPRH, SIAH1, SIK2, SIK3, SINHCAF, SIPA1, SIRAL2, SIRPA, SIRT4, SIRT6, SIX1, SKAP2, SLA2, SLAIN1, SLAMF7, SLC12A4, SLC12A5, SLC12A7, SLC14A1, SLC16A1, SLC16A5, SLC17A7, SLC1A3, SLC1A4, SLC1A6, SLC22A5, SLC25A12, SLC25A16, SLC25A17, SLC25A19, SLC25A20, SLC25A22, SLC25A24, SLC25A25, SLC25A29, SLC25A30, SLC25A33, SLC25A34, SLC25A38, SLC26A11, SLC26A6, SLC27A4, SLC2A10, SLC2A11, SLC2A2, SLC2A3, SLC2A6, SLC30A2, SLC30A5, SLC33A1, SLC35E1, SLC35E2B, SLC37A1, SLC37A3, SLC38A10, SLC38A12, SLC38A2, SLC38A3, SLC38A4, SLC38A7, SLC38A9, SLC39A13, SLC39A14, SLC39A9, SLC43A3, SLC46A1, SLC46A2, SLC48A1, SLC49A4, SLC4A7, SLC4A9, SLC52A3, SLC6A1, SLC6A14, SLC6A2, SLC6A20, SLC7A14, SLC7A6, SLC7A8, SLC9A6, SLC9A9, SLCO2B1, SLMAP, SLU7, SMAGP, SMARCC2, SMC3, SMG1, SMG5, SMG7, SMG9, SMIM1, SMO, SMPD1, SMPDL3A, SMPDL3B, SMTNL2, SMYD1, SNAPC1, SNAPIN, SNCB, SND1, SNRPD1, SNX12, SNX15, SNX27, SOBP, SORBS2, SORBS3, SOX10, SP1, SP140L, SP2, SPAG11B, SPATA2, SPATA6L, SPEF1, SPIN1, SPN, SPOCK2, SPP1, SPR, SPRED1, SPRTN, SPSB2, SPSB4, SPTB, SPTBN2, SPTBN5, SPTLC2, SPTSSA, SRD5A1, SRP68, SRP9, SRRD, SRSF1, SRSF3, SRXN1, SS18, SSBP3, SSR2, ST13, ST14, ST3GAL1, ST3GAL3, ST3GAL6, ST6GAL2, ST6GALNAC5, ST7L, ST8SIA4, ST8SIA6, STAC, STAC3, STAT4, STATH, STC1, STING1, STK11, STK38, STK38L, STK4, STMN3, STMP1, STON1, STPG1, STRA6, STX18, STXBP1, SUB1, SUCLG1, SULF2, SUMF2, SUOX, SUPT7L, SUPV3L1, SURF6, SUSD1, SUV39H1, SUV39H2, SV2A, SV2B, SVIL, SVOP, SWT1, SYBU, SYNC, SYNDIG1, SYNE1, SYNGR1, SYNGR3, SYP, SYPL1, SYT11, SYT13, SYT7, SYTL2, TACC1, TACR2, TAF11, TAF13, TAF8, TAMALIN, TAP2, TAPBP, TAPBPL, TARBP2, TARS3, TAT, TBC1D10C, TBC1D14, TBC1D16, TBC1D20, TBC1D22B, TBX18, TBX21, TCAF1, TCAF2, TCEANC2, TCF19, TCF20, TCF7, TCIRG1, TCL1B, TCP11, TCP11L2, TCTN1, TEK, TENT4A, TENT5B, TESPA1, TEX38, TFE3, TFEB, TFEC, TFG, TGFB2, TGFBR1, TGFBR2, TGM2, THAP6, THBD, THBS1, THBS3, THEMIS, THG1L, THNSL2, THTPA, THY1, TIA1, TICAM2, TIMCC, TIMM9, TIPE2, TIPIN, TKFC, TKTL1, TKTL2, TLCD1, TLCD2, TLCD5, TLK2, TLNRD1, TLR2, TM6SF1, TM9SF3, TM9SF4, TMBIM1, TMBIM4, TMC6, TMC8, TMCC2, TMCO5A, TMED1, TMED9, TMEM101, TMEM106A, TMEM106B, TMEM107, TMEM117, TMEM119, TMEM128, TMEM134, TMEM139, TMEM144, TMEM145, TMEM150A, TMEM150B, TMEM167A, TMEM169, TMEM17, TMEM170A, TMEM176A, TMEM178A, TMEM182, TMEM184B, TMEM213, TMEM214, TMEM215, TMEM216, TMEM229B, TMEM231, TMEM234, TMEM278, TMEM35A, TMEM41A, TMEM44, TMEM45B, TMEM52, TMEM54, TMEM63A, TMEM63B, TMEM64, TMEM68, TMEM9, TMEM97, TMOD1, TMOD2, TMPRSS15, TMPRSS4, TMT1B, TMUB2, TMX1, TMX3, TMX4, TNFRSF11A, TNFSF13, TNFSF13B, TNFSF14, TNFSF18, TNFSF8, TNK1, TNK2, TNP2, TNPO3, TNS1, TNS4, TOB2, TOM1, TOM1L1, TOM1L2, TOMM20, TOMM40, TOP3A, TOX2, TP53BP2, TPD52L2, TPMT, TRAF3IP2, TRAP1, TRAPPC1, TRAPPC11, TRAPPC2, TRAPPC2L, TRAPPC4, TRAPPC9, TRARG1, TRIAP1, TRIB2, TRIM11, TRIM2, TRIM29, TRIM31, TRIM32, TRIM44, TRIM52, TRIM63, TRIP13, TRIT1, TRMT10A, TRMT10B, TRMT61A, TRPV4, TRRAP, TRUB2, TSEN2, TSPAN14, TSPEAR, TSPOAP1, TSPYL4, TTC21B, TTC32, TTC7B, TTLL11, TTLL12, TTLL3, TTYH2, TUFT1, TVP23B, TWIST2, TWSG1, TXNDC12, TXNDC15, TXNL4B, TYK2, TYMS, TYRO3, UBA6, UBAC2, UBE2A, UBE2E2, UBE2G1, UBE2L3, UBE2V2, UBE2W, UBE2Z, UBE3A, UBL3, UBL4B, UBLCP1, UBN2, UBR2, UBR3, UBR7, UBTD1, UBXN7, UCHL5, UCN, UCN3, UFC1, UFSP1, UGT1A1, UGT3A1, UGT8, UHRF1, ULK2, UMPS, UNC119, UNC13B, UNC13D, UNC5A, UNC5B, UNC93B1, UNG, UPF3B, UQCC1, UQCC2, UQCRC2, URB2, URM1, UROS, USF1, USH2A, USP10, USP11, USP12, USP14, USP18, USP22, USP28, USP3, USP33, USP39, USP46, UTP11, UTP18, UTP25, VAMP1, VAMP3, VAPA, VAPB, VASP, VAV3, VCPKMT, VEGFB, VEZF1, VIPAS39, VMA12, VMA21, VMAC, VMP1, VOPP1, VPS26C, VPS33A, VPS36, VPS37A, VPS4A, VSIG4, VTCN1, VWA1, VWA3B, WAC, WDR12, WDR3, WDR4, WDR45, WDR6, WDR81, WDR91, WFIKKN2, WIPF1, WIPF2, WNT11, WNT16, WSB2, WWP1, WWTR1, XRCC3, XYLB, YAF2, YAP1, YARS1, YEATS2, YES1, YIPF3, YIPF5, YKT6, YWHAB, ZAP70, ZBTB21, ZBTB44, ZBTB9, ZC2HC1B, ZC3H10, ZC3H15, ZC3H18, ZC3HC1, ZCCHC17, ZDHHC2, ZDHHC9, ZFAND2A, ZFAND3, ZFAND4, ZFAND5, ZFP36L1, ZFYVE16, ZFYVE27, ZHX1, ZMAT2, ZMYM3, ZMYND11, ZMYND12, ZMYND8, ZNF148, ZNF165, ZNF177, ZNF19, ZNF2, ZNF200, ZNF205, ZNF236, ZNF263, ZNF274, ZNF286A, ZNF3, ZNF304, ZNF317, ZNF34, ZNF346, ZNF362, ZNF384, ZNF385A, ZNF48, ZNF502, ZNF576, ZNF644, ZNF677, ZNF691, ZNF710, ZNF713, ZNF740, ZNF750, ZNF75A, ZNF76, ZNF829, ZNF839, ZRANB3, ZSCAN12, ZSCAN2, ZYG11B

Column: pone.0249406.s001.xlsx-2885-Unnamed_1
Genes (911): A1BG, ABCD1, ABCG1, ABHD2, ABHD8, ABITRAM, ABR, ACAA1, ACAD9, ACADS, ACBD4, ACTR1A, ACTR3B, ACVR1B, ACVRL1, ADAM19, ADAM8, ADAMTS15, ADCY7, ADGRD1, ADRB3, ADRM1, AFDN, AFF1, AFG3L2, AGO1, AGO2, AGPAT4, AKAP10, AKT1, AKT1S1, AKT3, ALAS2, ALDH1L2, ALDH9A1, ALKBH1, ALPL, AMIGO1, AMPD2, ANGPTL2, ANK3, ANKH, ANKLE2, ANKRD10, ANKRD13A, ANKS1A, ANO10, AOAH, AOC3, AP3M2, APBA2, APMAP, AQP4, ARF1, ARHGAP10, ARHGAP35, ARHGEF19, ARIH1, ARL8A, ARPC1A, ARPC5L, ARPP21, ASAP1, ASB6, ASIC3, ASS1, ATAT1, ATG101, ATG4B, ATG7, ATN1, ATOH1, ATP13A2, ATP2A3, ATP4A, ATP6V0C, ATP8B2, ATXN2L, ATXN7L2, ATXN7L3, AXIN1, AXIN2, B3GAT1, BANF2, BATF, BAZ1B, BCL11A, BCL2, BCO1, BCORL1, BFAR, BIN1, BNIP3, BRD3, BRF1, BRPF1, BTBD2, BTBD6, BTBD8, C1QC, C1QTNF12, C8G, CABYR, CACNA1S, CACNG1, CACNG2, CACYBP, CADM3, CALY, CAMK1G, CAMK2N2, CAMKK1, CAMKK2, CAMSAP3, CAPN2, CARD9, CARS1, CASKIN2, CASP3, CASTOR1, CAV3, CAVIN1, CBX6, CCDC124, CCDC127, CCDC183, CCDC28B, CCDC85B, CCDC85C, CCDC97, CCHCR1, CCL14, CCND1, CD40, CD83, CDC25B, CDC34, CDC42BPG, CDCA7L, CDCA8, CDH15, CDK10, CDK3, CDKN2B, CEACAM19, CELF3, CEP112, CERCAM, CFAP61, CFL1, CHCHD4, CHD2, CHD5, CHERP, CHGA, CHKA, CHMP1A, CHMP7, CHST10, CIT, CITED4, CKB, CKM, CLDN2, CLDN4, CLDN5, CLIC3, CLPTM1L, CLTB, CMTM4, CNNM2, CNOT3, COG3, COL5A1, COL6A3, COL9A3, COLGALT1, COLQ, COPS7A, COQ8A, CORO6, CORO7, COX10, COX19, CPSF4, CRABP1, CRACR2B, CRY2, CRYL1, CSDC2, CSDE1, CSMD1, CSRP1, CST3, CTC1, CTNS, CTSD, CTSZ, CTTN, CTU1, CUEDC1, CXCR3, CYB5R3, CYTH3, DAGLB, DBN1, DCAF15, DCTD, DDR1, DDX19A, DEDD2, DENND1A, DERL2, DES, DET1, DGCR6L, DGKD, DHX34, DKC1, DLGAP3, DLX1, DLX3, DMRTA2, DNAH11, DNAJB11, DNAJC5, DNM2, DOK2, DOK5, DOLPP1, DPF2, DPP6, DPP9, DPYS, DRG2, DTNB, DTX2, DTX3, DUSP22, DUSP7, EDN2, EDNRA, EEF1A2, EEPD1, EFHD2, EFNA3, EFS, EHBP1L1, EHD2, EIF3B, EIF4EBP1, EIF4G1, EIF4H, EIPR1, ELL, EMC10, ENHO, ENTPD8, EPN1, EPN3, EPO, ERCC2, ESAM, ESS2, EVI5L, EVL, EXOC3, EXTL1, EZR, F7, FA2H, FAAP100, FADS2, FAM168B, FAM20C, FAM234A, FARP1, FASN, FBF1, FBH1, FBXL14, FBXL16, FBXL2, FBXL22, FBXO10, FBXO36, FCN2, FEM1A, FEN1, FGF18, FGFR1, FGFR2, FIBIN, FKBP5, FLNB, FMOD, FN3KRP, FNBP1, FOSB, FOSL2, FOXC2, FOXN1, FRMD4A, FSD1, FTO, FXYD7, FZD7, GAD1, GALNT17, GALNT2, GALNT7, GAS7, GATA4, GATA5, GATB, GBGT1, GCNT1, GGA1, GGA3, GHITM, GIGYF2, GINS4, GLB1L2, GMPR, GNA11, GNAO1, GON4L, GOSR2, GPC1, GPR146, GPRC5A, GRB10, GRK1, GRPEL2, GTF2IRD1, GTF3C1, GTPBP1, GTPBP2, H1-3, H1-4, H2AJ, H2AX, HAAO, HAUS5, HCFC1, HDAC10, HEPHL1, HES5, HGS, HIP1R, HIPK4, HK1, HMGA1, HNRNPDL, HOXA10, HOXB4, HRAS, HSPB6, HSPBP1, HTT, HVCN1, IER2, IGF2, IKBKB, IL12RB1, IL2RG, IL4R, INKA2, INTS4, INTS9, IPO11, IRAK1, IRAK2, IRX5, ISCA1, ISOC2, ITFG2, ITIH4, ITPKC, JAG1, JAM3, JARID2, JPT1, KBTBD2, KCNAB3, KCNB1, KCNC1, KCNMB1, KCNN1, KCNN4, KCTD10, KCTD13, KEAP1, KIAA0319L, KIF18B, KLF15, KLF5, KLHL12, KLHL18, KLHL25, KLHL29, KLK10, KLK5, KRT81, KRT85, KRT86, KRTAP11-1, LAMB3, LAMP5, LARGE2, LARS2, LAT, LBX1, LCMT1, LDLR, LEMD2, LENG8, LHX5, LIF, LIMS2, LMAN2L, LMNTD2, LMOD1, LMTK2, LNX2, LPAR3, LPCAT3, LPO, LRATD1, LRATD2, LRCH4, LTA, LTBR, LY6D, LY6E, LYN, MAFF, MAP2K2, MAP2K3, MAP2K4, MAP3K11, MAP3K3, MAP3K4, MAPK14, MAPK8IP2, MAPK8IP3, MARCHF8, MARVELD1, MBP, MCAT, MCM5, MCRIP1, MDFI, MDGA1, MDM2, MED19, MED26, MEF2A, MEOX1, MEPCE, MFSD2A, MID1IP1, MIDEAS, MIEF1, MIER2, MIGA2, MINK1, MMP15, MMS19, MOB2, MOB3A, MOBP, MOK, MRGPRF, MROH6, MRPL28, MRPL37, MRPS2, MSI1, MSN, MTA1, MTFR1, MTSS1, MUL1, MUS81, MUSTN1, MVB12A, MVD, MXD1, MXD4, MXI1, MXRA8, MYBPC3, MYH14, MYMK, MYO10, MYO1D, MYO7B, MYO9B, MYOM1, NAA60, NACC1, NAGPA, NAPA, NAPB, NAT9, NCALD, NCS1, NDE1, NDEL1, NDUFAF6, NDUFS6, NECAB2, NECAP2, NEDD9, NEIL1, NEO1, NEURL1, NFASC, NFATC1, NFIC, NHERF2, NHLH2, NKAPL, NKX2-5, NLGN3, NMNAT2, NOXA1, NPLOC4, NR2F1, NR4A1, NRBP1, NRN1, NRXN2, NT5M, NUCKS1, NUDCD3, NUDT16L1, NUP188, NUP210, NXF1, OAF, OAZ2, ODAD3, OGDH, ORAI2, ORMDL3, OSBP, OSBP2, OSBPL10, OSBPL7, OSR1, OSR2, OTOP3, OTUB2, OVOL1, P3H1, PACSIN1, PACSIN2, PADI4, PAICS, PAOX, PARP16, PARP4, PAX5, PCIF1, PCNP, PCYT2, PDE10A, PDGFRB, PDHA1, PDYN, PFKL, PFKP, PGAM5, PGS1, PHC2, PHLDB1, PHYHIP, PI16, PI4KA, PI4KB, PICK1, PIK3R5, PIN1, PITX3, PLA2G15, PLA2G2F, PLA2G6, PLAC9, PLCD1, PLCG1, PLD4, PLEKHA6, PLEKHG3, PLPPR2, PLXDC1, PLXNB2, PMM2, POFUT1, POFUT4, POLDIP3, POLN, POLR3H, PPIL2, PPP1R12C, PPP1R21, PPP1R35, PPP2R5C, PRDM6, PRELP, PRKAB1, PRKCG, PSAP, PSAPL1, PTAFR, PTBP1, PTCD2, PTCH2, PTGES, PTMA, PTP4A3, PTPA, PTPN1, PTPN2, PTTG1IP, PUDP, PUF60, PXDC1, PYCR3, QSOX2, RAB11B, RAB24, RAB35, RAB3D, RAB7B, RABEP2, RAC2, RAD51B, RADIL, RAI1, RALBP1, RALGDS, RANBP10, RANBP3, RANGAP1, RAP1GAP, RAP2A, RASGEF1B, RASSF5, RAX2, RBFOX3, RBM5, RBPMS2, RCN3, RDH13, RECQL5, REM1, RER1, REXO1, REXO2, RGS3, RGS7BP, RGS8, RHOD, RNASEH1, RNASET2, RNF4, RPH3AL, RPL15, RPRM, RPRML, RPS6KA4, RPTOR, RTL8C, RXRA, S1PR2, SACM1L, SAMD14, SARM1, SARS2, SASH3, SCAMP4, SCARB1, SCLY, SCN2B, SCN4B, SCRN1, SDSL, SEC14L1, SELENON, SELENOW, SEMA4F, SERBP1, SERINC2, SETD1A, SF1, SGK1, SGPL1, SGSM1, SGSM2, SGSM3, SHARPIN, SHF, SIDT2, SIRT3, SLC12A5, SLC13A2, SLC16A5, SLC25A19, SLC25A25, SLC25A34, SLC26A11, SLC28A1, SLC2A4RG, SLC2A6, SLC35H1, SLC37A2, SLC38A12, SLC38A7, SLC39A13, SLC39A3, SLC44A2, SLC48A1, SLC6A9, SLC75A1, SMARCB1, SMG6, SMPD3, SMTN, SMYD5, SNAP29, SNAPC4, SNCB, SNX11, SNX22, SNX9, SOBP, SORBS3, SORL1, SP7, SPECC1L, SPI1, SPOCK2, SPOP, SPPL3, SPSB2, SPSB3, SPSB4, SPTB, SRD5A1, SREBF1, SREBF2, SRM, SRSF4, SSR3, SSU72, STAU2, STIMATE, STK16, STK25, STK36, STK4, STPG1, STX1A, STX1B, STX4, STXBP1, SULT4A1, SUPT4H1, SUPT6H, SURF6, SUSD6, SVOP, SYNJ1, SYT13, TADA3, TAFA5, TAGLN2, TAMALIN, TAPBPL, TBC1D10C, TBC1D14, TBC1D17, TBC1D22A, TBC1D22B, TCAF2, TCF7L2, TCHP, TCN2, TEAD3, TENT4A, TENT5B, TFAP2A, TFAP4, TFDP1, TGFBR2, TGFBRAP1, THAP3, THEM6, THTPA, TIMM13, TIMM22, TK1, TLR4, TM9SF4, TMED3, TMEM120B, TMEM129, TMEM130, TMEM138, TMEM150B, TMEM163, TMEM176A, TMEM184B, TMEM222, TMEM229B, TMEM231, TMEM278, TMEM42, TMEM43, TMEM45B, TMUB1, TMUB2, TNFSF8, TNIP1, TNK2, TNNI1, TNRC6A, TNS1, TNS3, TOB2, TOLLIP, TOM1, TOX2, TP53I13, TPSAB1, TRABD, TRAIP, TRAPPC10, TRAPPC12, TREM2, TRIM29, TRIM44, TRMT61A, TRMU, TRPV4, TSKU, TSNARE1, TSPAN17, TSPO, TSSC4, TSTD1, TTC7B, TTLL12, TUBGCP3, TUFT1, TXNL4B, TXNRD3, UBE2I, UBE2L3, UBE2O, UBLCP1, UBR7, UNC93A, UNK, UPK3B, URM1, USF2, USH1C, USP20, USP30, USP40, USP5, VAMP8, VAT1L, VPS26B, VPS26C, VPS52, VSTM2L, WARS1, WDR1, WDR25, WDR45, WDR77, WNT11, WNT3A, WT1, XKR8, XPO7, YPEL1, YPEL3, ZAP70, ZAR1, ZBTB43, ZC3H12A, ZC3H18, ZCCHC24, ZCCHC3, ZDHHC16, ZDHHC19, ZDHHC8, ZFAND3, ZFAND4, ZGPAT, ZMYND8, ZNF148, ZNF341, ZNF362, ZNF653, ZNF777
